Paper: PMC8508148
Gene lists read by software from the paper's tables and supplementary files (Rummagene). Names were converted to human gene symbols, whatever the organism studied; row order is not kept.

Column: cancers-13-04898.nxml--Overlapping_Nearby_Gene_ID; cancers-13-04898.nxml--Overlapping_Nearby_Gene_Name
Caption: was observed for 26 lncRNA-gene pairs; among them, we identified 10 lncRNA-coding genes couples (**Table 2**)  List of 10 lncRNAs with a significant Pearson’s correlation with protein-coding genesBAZ2BDTNBSNX9FKBP1AICE2FZD6OLFML1PHLDA1MAP7
Genes (9): BAZ2B, DTNB, FKBP1A, FZD6, ICE2, MAP7, OLFML1, PHLDA1, SNX9
